Paper: PMC12170858 (part 1 of 3)
Gene lists read by software from the paper's tables and supplementary files (Rummagene). Names were converted to human gene symbols, whatever the organism studied; row order is not kept.

Column: 43856_2025_934_MOESM3_ESM.xlsx-Table_S2-Unnamed_3
Genes (344): SLC23A2, ANKRD49, PRDM2, SREK1IP1, SEC31A, SLC22A9, SIM2, AADACL3, BEX3, DEUP1, SLC22A23, CDC7, RBM45, PCDHGA12, TMEM196, COBLL1, TBC1D23, ULK4, KIF20B, PPP1CB, MNS1, UPF3A, LTN1, CHST15, PRKDC, RBMX, EBPL, EPHB2, ITPRID1, MED8, CDH26, CHEK1, BRD10, MDK, ZNF292, OR4D10, PCDHB4, UGDH, USP48, VEZT, RTN4, TBC1D31, TAF1B, ZNF880, F8, KCNQ3, ATR, BRD9, KCNMA1, RBM43, MOK, ASTE1, SMG1, RTN3, ABCC4, NDUFA9, FGFBP1, RGS22, ZNF644, RBMXL1, MCPH1, FBXW10, RXFP2, SMAP1, NTM, CAMSAP1, TATDN1, AK9, HRNR, RBM26, CDKL2, SPOUT1, GK5, ITGB1BP1, SLC60A2, IKZF2, SEC63, ICE2, GTF3C3, USF3, PPP2R5A, KIR2DL4, SYCP3, PARP14, GOT1L1, CCDC178, TDRD6, AASDH, OR52N5, THAP5, DYNC1I2, TNRC18, USF2, CHD2, PPP1R12B, MIS18BP1, ARV1, APC, SPINK5, COXFA4L3, FTCDNL1, SEPTIN10, SLC35F5, HMMR, LPAR3, BLM, GFOD1, FLT3LG, CCDC148, WNK1, ADAMTS18, PPP2R3C, CNOT2, USP40, FBXL3, ALG6, DNAAF4, DHX36, NME5, TMEM60, MORC1, SMC6, RAD50, TRIM59, KIF21A, SPAG9, RELCH, SLC2A2, EEA1, RFC3, SFRP5, GBP3, CLOCK, ZNF236, HYDIN, MARCKS, ARMH2, PMS1, RMDN3, DNAH7, OR7E24, TFAM, CCDC90B, TTC39A, RECQL, DNA2, SINHCAF, TBCA, SEPTIN2, GINS1, TNKS2, TCF25, ACBD3, SCAPER, RBPJ, CCDC18, FAM9A, PTEN, XPOT, RUFY2, ABCA5, C12orf76, SGO2, LRTM3, ZCCHC7, KATNAL2, ITSN1, HDAC2, MSH2, ZC3H11A, PRRT2, PHC3, ARL10, FAM111B, TMBIM4, LRRIQ1, ZNF302, RGS12, APOC1, ELAVL3, CCNC, OFD1, DIAPH3, ANO10, TCF7L2, OR7C1, CCDC73, ASH1L, CDS1, ANKRD42, CHTF18, PHACTR4, SCAF11, TOPAZ1, PRR11, SEC62, VCP, DNAH2, DNAH12, TMEM254, BNIP1, ANGEL2, KIAA2012, CCDC150, HERC5, PEX1, BEND5, TTK, SLC16A4, GART, CEL, BPTF, LRRIQ3, TGFBR2, ZFR, CCDC43, HMGXB4, CNTRL, LMAN1, ADAMTSL1, CEBPZ, VPS37B, ICA1, CCDC80, TRDN, RTKN2, RBBP8, SLC35G2, FRYL, HTR4, SLAMF1, ATG2B, TVP23A, HID1, ZNF518A, SAT1, PPP1R12A, HOXA11, TRMT10C, CAMKK2, CEP164, TMEM97, PRRC2C, DENND1C, ZDBF2, ATP8B3, INO80E, LARP7, PPP1R10, ELMOD2, LMTK3, TRIM77, EIF2B3, TCHH, TAS2R50, OR6C76, VEPH1, TNFAIP6, MYL1, RBM6, PPP4R3B, CAAP1, ABCB4, SYCP1, RNPC3, PPP1R15A, GOSR1, RBM27, KMT2C, CCDC63, SERPINB10, RNF145, KCTD16, MLH3, CCN6, RO60, ZFTRAF1, PLRG1, BCAS3, PRORP, DCAF13, GRB14, TSC1, G2E3, SLC9A8, CNOT1, JPH4, TRIQK, SYCP2, TIMM44, RAB5C, GRK4, ESCO2, SMG7, USP4, ANGPT2, RABGAP1, RYR2, MBD4, SPEF2, CD3G, KNOP1, ATAD2, AIM2, SLC22A10, MCHR2, DOCK9, POLD3, CEP290, SGO1, CASP8AP2, SLC25A16, CASP5, CIRSR, AKAP13, ABCC5, UVRAG, ZMPSTE24, RGS3, SACS, CPQ, MYO6, RPN2, FETUB, PTPN21, PPP1R2, FBXW10B, ATG3, PDS5B, ABCF1, ZMYM4, ZRANB1, PAX6, PCDHGA10, RNASEH2B, MUC15, RAPGEF6, ROM1, MARS1, NBEAL1, SPATA1, C15orf40, ZNF148, NPHP1

Column: 43856_2025_934_MOESM3_ESM.xlsx-Table_S3-Table_S3_Polymorphic_genes_excluded_from_analysis
Genes (75): HLA-B, MACF1, HLA-C, KIAA0319L, KLRB1, HLA-DQB1, KIR3DL3, KIAA0319, HLA-F, KIAA1586, HLA-DRB5, LOC728392, KLRC3, KIAA1755, KIAA1328, KIAA1671, HLA-DQA2, LOC730098, KIAA1210, HLA-DOB, LOC101059915, KLRC4, HLA-G, KLRF2, NHSL3, HLA-DQA1, KIAA2012, KIAA0408, MATCAP2, SNORC, KIR2DS4, LOC102724159, KIAA1549, MATCAP1, BRD10, KLRG1, KLRF1, HLA-DQB2, KIAA1614, HLA-DRB1, KIR2DL4, KIAA0930, HLA-E, KIR2DL3, KLRG2, KIAA0825, HLA-DPB1, KIAA1191, BLTP1, KLRD1, HLA-A, HLA-DOA, KIAA1143, KIAA1549L, KIAA0232, KIAA0040, LOC102723996, KIAA1217, HLA-DMB, KIR2DL1, BLTP2, KIAA1958, KIAA0753, LOC400499, KIAA0513, KIAA2013, KIR3DL1, KLRC1, HLA-DRA, HLA-DPA1, KIAA0586, HLA-DMA, KIR3DL2, KLRC2, SANBR

Column: 43856_2025_934_MOESM3_ESM.xlsx-Table_S4-Table_S4_Somatic_variant_calling_references_for_five_well-characterized_cell_lines_COLO829_HCC1143_HCC1937_HCC1395_and_NCI-H1770
Genes (2274): PLOD3, ZNF862, CEL, GNL1, OR10AC1, MICOS13, OR11G2, NUP210L, COL4A3, TMPRSS13, MC1R, ZNF326, SERPINB1, BIRC6, CACNA2D3, TAC3, OC90, CLPS, PTK2B, RIMS2, CALML4, REG1B, HEPN1, RGS6, IL33R, TNNI3K, FCGR3A, HNF4A, WFIKKN1, TAF1L, TBC1D9, ATR, EIF2B5, DGKB, SPDYE16, KRT17, ZNF415, P3H3, YAF2, MED22, RPL18, ZNF91, LDLRAD4, DCDC1, DKK1, IZUMO1R, LIN37, MRGPRX4, NID2, FGL2, RGP1, ASMTL, VPS8, ADGRL3, PARP12, OR6Q1, ZNF490, PHC1, PASD1, RBP1, GAPVD1, MYOM3, ATG4A, PCLO, PROCA1, BTBD9, OR4S2, DSCAML1, CCL3L1, PKN1, ZNF845, FRMPD1, FRMD1, DAW1, ART5, PYGO2, DUS2, C6orf132, PDE1C, KARS1, TDP1, F9, DHRSX, HAAO, FYRD1, SLC22A7, CHD6, FSCN3, PLEKHA7, ARSL, CILP2, KCNG4, CDON, SYNE1, MADD, ZNF185, PKD1L1, SNRNP200, ROS1, MICU1, MYCBP2, CLIC5, MAPK8IP2, TET3, LPIN3, TP63, GGA3, FMOD, CECR2, RFX5, MEF2A, TRPM1, NVL, ARHGEF2, SPX, NSFL1C, DCP1B, ZNF484, TMEM39A, MGAT3, STAT1, ATMIN, TRPV4, BTNL2, PSMD8, SEMA4C, SPPL2C, OR2T1, H2AC4, ANKFY1, KCNQ3, JADE2, AOX1, PRKX, AKAP6, PSMD10, SPAG17, ATM, TMEM38B, HNRNPCL1, PRDM9, NCF1, RUSC2, GUCY2F, CHRDL1, KRT14, RELT, MCTP2, SCUBE3, DOLPP1, TSPOAP1, PHF1, PHGDH, RSPH10B2, H3C6, TSBP1, DTX3L, TTYH2, OR9Q2, RBM19, WDR90, CTNNA2, PCDH11X, RTN3, ADCYAP1R1, PABPC1, SLC25A25, COL23A1, RBFOX1, GLYAT, GGTLC2, SH2B2, MYH13, NUMBL, KCND3, POLR1H, CARD6, HEG1, RPUSD4, FGF7, NEB, NANOGP8, OR10G9, VWA7, SLC8A1, EPHB3, ARFRP1, ATP6V1G2, TLR8, ATXN7L3, GAREM2, CCDC180, PHF14, KRTDAP, NQO1, MYH1, SSH3, CDH5, ZNF616, CROCC, OTOGL, FNDC3B, AP3D1, RBBP7, LRP1, DHODH, PXDC1, REXO1, FTHL17, NOTCH4, CSMD1, FBXO40, PTCRA, TNFRSF25, SCARA5, CEACAM8, DAO, CCR2, MUC3A, ZNF470, COL24A1, PRMT7, TFAP2A, MEP1B, MUC5B, SLC6A2, PHKB, CREB3L2, BBS9, PKD1L2, DPP8, CCN5, RNF5, SHE, OR7C1, SPATA31H1, CEP250, GAREM1, PCDHAC1, RAD51B, IL3RA, NAPG, PCDH20, MTAP, NRDE2, RNF31, HIVEP1, SPATA31C1, OR2J3, HNRNPA1, CDH3, TFR2, CIC, SALL1, ADGRG3, SERPINA6, CYP2B6, OR4D2, ENAH, FOLR3, FAAH, LRRC3C, SPINK5, SHOX, FRMD4A, CASP4, ZNF839, SRPK1, MUC7, PLD2, NBPF4, TAS2R42, SEC24D, GABBR1, SLC4A2, FANCM, ANKS1A, ZKSCAN2, HMGN4, ZFHX2, PLCZ1, EIF2S3, SLC16A14, PKD1L3, MAU2, C4orf50, BCAR1, PGM5, SAGE1, ASTN1, SLCO1A2, UPP1, GTF3C3, SERPINE1, FMNL2, ZNF530, ROBO4, IRF3, LEF1, CATSPER1, PPEF1, TG, C2CD3, PPP1R18, MTNR1B, OR9H1, CTAG2, ZNF423, DLGAP4, ZNF275, MAGEL2, OR8J3, SLC25A52, RFWD3, ATAT1, CSMD3, ZNF189, MAP7D3, FKBP15, ANAPC2, HMSD, MZF1, NOX1, OTOG, FMNL3, FRMD8, SLC4A11, ADAD2, CPB2, CPXCR1, SRPX2, CLSTN2, TEX14, SDK2, NET1, NDRG1, MACF1, BSPRY, MCF2L, TREX2, PTCHD1, CTNND2, GRAMD4, FAM111B, CACHD1, UFL1, PLA2G4E, KLC4, ZNF582, FADS6, RPTN, PRPS1L1, PIEZO1, AHCYL2, P2RY10, FARP1, DCXR, ETV5, OR4A16, TXNRD1, ELAC1, PTCHD3, CYP2C9, POM121L2, RYR2, PRC1, TGM4, CDH13, P2RY8, PHEX, DSP, NPTXR, SUMO3, PNPLA1, DYSF, CFP, COL1A1, PJA1, ACTL7A, CNBD1, IL9R, PLEKHO2, TYRO3, JAK2, LFNG, ATP2B4, MEAK7, SPANXC, OSGIN1, NAXD, PALM3, FOXC1, ZNF438, CSMD2, CACNA1B, SLC4A9, XG, MLKL, SEL1L3, CT45A10, AJAP1, WHR1, ZNF536, COL9A1, LGALS2, HP1BP3, NOTCH1, SPAG5, MEIS2, PRDM16, EFR3A, ZNF469, MTUS1, KDM7A, DOCK1, SEMA7A, OR2T8, PPP2R3B, CHRM2, FPGS, SYCP3, BTN1A1, ZNF880, GPR50, DNAH6, ADGRL1, DUSP21, EDIL3, USP9X, ENPP5, UTS2R, COL11A2, CD180, NLRP4, TBCD, RC3H2, NKAIN2, CALB2, REST, MDN1, RASEF, DNMT3B, FIGNL1, NDUFS8, NECTIN1, SLC39A4, TRAF1, FBXL4, DMRT2, ZNF835, GTF2IRD1, KRT35, ACP4, ZSCAN9, MOGAT3, SLC5A5, HNRNPA1L3, RNF20, GP1BA, VGLL3, NPR3, ERG, TATDN3, GATAD2B, ACAD10, TXNDC5, BARHL2, FUT3, C2orf68, PNMA3, OXGR1, PLA2G7, GABRE, BBS2, SEZ6, OR2AT4, NUP98, DNAH8, EPHA8, PCYOX1, POU2F3, SLC6A7, POMT1, AQR, PDPR, SYNM, CLCN2, ZNF512, BORCS5, PLA2G4D, INAVA, SLITRK5, BRCA2, OR4N2, FOLR2, VASH1, XIRP2, THSD1, KLB, DDX39B, FBXO32, CACNA1S, RETSAT, PNLIPRP1, FGFR4, TRIO, DPP10, VPS33A, ADGRL2, IL17RC, CATSPERB, ASGR2, PNCK, NDUFS6, GALNT5, NPAS3, LHFPL5, RPH3A, DKC1, ARSD, CDH1, UBQLN4, TRIM25, MOB3B, PCDHB4, SLC22A10, SLC22A13, CEP164, GPR179, MX2, SIX2, SLC22A24, PIGT, CKAP5, NXPH2, INPP5F, KCNC1, MYLK4, TNFRSF8, MSH5, DNALI1, ST6GAL2, XPNPEP2, ZNF778, GGA1, GRM5, CLC, ZNF786, AMPD2, ZNF217, ZFP64, CCDC137, CCDC33, DZIP1L, ARL4C, S100A7A, DCAF12L1, CLPTM1L, PHF19, GPRC5B, ZNF320, SMC2, KHDC4, HSPG2, DGCR8, DIPK2B, GTPBP6, ECEL1, MUC16, SDK1, CDK15, RPGRIP1, PHF21B, LGALS13, MYH11, TGFB1, DNAH9, IKBKE, MYO5C, FES, FHOD1, SPTSSB, APBB1, RB1, HERC5, TFE3, ABCA4, CHTOP, DOCK2, IGDCC3, ZNF202, SIPA1L1, EGFL8, NHSL2, SUN5, FAT1, SSX3, AMER3, DRC7, DGKG, PSG5, MBTPS1, ERICH6, ABCC9, LAMA3, ARHGEF18, GALNS, NR4A3, FLNA, NIP7, SSRP1, PLEKHB1, MMD2, WARS2, ATG9B, HINFP, ITPR3, BRAF, OR4E1, AMELX, PLCD1, CAPN9, SMARCAL1, MAGEA1, GPC4, TGM3, FBXW9, MS4A8, OPRD1, MGAT4A, GJA10, CNOT10, ALAS1, SNAP25, TMEM225, OR2J2, CRISP3, LGALS4, LRCH4, URB2, CNGA4, NAALAD2, ADAM29, KCNAB2, FGFR2, SPATA2L, AKNA, CEP290, CC2D2A, ARAF, ZNF79, NELFB, PIP5KL1, ADAMTSL2, ADAMTS20, LAMP2, CYP3A7, UGT2B11, RUNX1T1, TNPO1, ZNF184, CLCN6, C1QTNF2, USP20, DDX60L, MEF2C, GAB2, SLC6A13, RPS6KC1, IGSF9, CUTA, TMEM183A, TSLIG3C, TRAPPC3, USF1, FGD1, NOD2, RABAC1, SH2D2A, BPIFB6, RREB1, NUP50, RAB3GAP1, SEMA4G, ASAP3, PTGIS, ZNF624, LMOD1, TDRD15, MYH15, CPAMD8, LRRN3, DEFB119, IGLL5, SMYD5, MMP2, APCS, PLCG1, MED12, BCL6, HUNK, ZCCHC14, GORASP2, BNIP5, VPS16, TPTE, DTNBP1, MUC22, PLCB2, PLCXD1, BTN2A2, MTCL2, TTC24, USH1G, PRDX5, HEATR3, KRTAP19-5, TIMM23B, TNPO3, DEDD, CC2D1B, DNAI4, CFAP77, MUCL3, SLC22A8, SHISA2, NYAP2, EIF2AK4, UNC13B, TAP2, SLC34A2, ADAM28, NOVA1, FRMPD3, CACNG4, CLPSL1, HYOU1, TP53I11, NXPE2, DMBT1, GABRB2, RBM26, JAKMIP3, C5orf22, TMEM181, AP2A1, TMEM14C, NEFM, FXYD2, SERPINA3, HECA, ITGA9, PKHD1L1, ZBED1, SLC38A10, SLC25A6, RNF144B, GLDC, CAVIN1, PTK2, ARRB2, CELSR2, DIXDC1, CUL9, ABCB4, ZPLD1, NHS, TAF9B, GRIN2C, OCLN, ZNF366, CTNNBL1, CES5A, PABPC3, VWF, ZNF69, CMTM3, TOGARAM2, CMSS1, KSR2, NLRP6, DDX3X, SETD6, WDR46, KRTAP10-8, TLN2, PCDH19, RWDD2B, SRF, FIBCD1, FBXW12, EFNA3, SLC13A3, VPS9D1, NAV3, LANCL2, CRACD, OR52H1, MAGEA6, SPDEF, TRPC1, ZNF124, SMS, PRXL2B, ADGRV1, TTC13, PDGFRA, NSMCE2, HM13, NDRG3, OR2L3, NHLRC1, NSUN7, NXF3, ARSA, ALB, SOFU1, PSMA8, KPLCE, IL7R, MAPK4, RBSN, PRPS2, CD163, UBE2I, OR4D11, ADGRB3, KRT15, ATP2C2, SCML2, TTC23L, KIF18B, DOCK4, KIF19, NT5C3A, ANLN, TAF1C, DCAF12L2, KRIT1, TDRD5, CNOT12, PCCB, STAB2, CLCN1, IGSF10, MYBBP1A, RHOBTB2, MYBPC3, GNMT, FHL2, ZNF33A, RAPH1, MUSK, TPO, SLC22A6, PHLPP2, INSC, PTGER3, AGFG2, UBR5, TTC39A, HELZ2, ZNF90, OR56A5, TRIM16, LRRC53, PNPLA7, EDEM3, CR1L, MAGEB10, PDIA2, RFX1, AXIN2, PRRC2A, TRPV5, TBC1D3F, ACSM2B, KSR1, GRIK3, COL4A4, STPG1, SLC38A8, CDSN, ZNF737, INTS1, GPR68, KLHDC4, APLP1, UNC5D, APLP2, MUC17, TOP6BL, CMIP, ZNF750, ZNF671, TMIGD3, ICAM1, C17orf113, CORO7, COL5A1, ARNT, ITGAD, ZNF467, CDYL, MAN2B1, ZAN, MIOS, EIF3M, WSCD1, ANKRD18A, SUPT3H, CYP2S1, MICAL1, RASAL1, ZBTB22, COLEC10, AGBL3, FER1L5, CBLB, SEMA3A, PLAAT3, EPHB2, ACSF2, DENND4B, CHP1, LPXN, ZNF850, KATNB1, OR2A2, MICB, OR7G1, DUSP2, COL4A6, XKR8, GMDS, FAT3, OR2M7, GRIN2A, DEFB116, CCKBR, ZFYVE1, DYNC2H1, CUBN, PLD1, EP400, SLC7A2, NDUFV3, AUTS2, GTSE1, PCNX3, OR8K5, MAGEC3, FOXL3, SPANXB1, MUC21, DNAH5, FRYL, PPP1R15A, FN1, H2BC7, SYNGAP1, CDH23, VWCE, ARMC6, H2AC14, KRTAP13-2, GAN, GLIS2, CALR3, CELSR3, WDR64, PPP1R26, CEP350, ZNF460, CLDN34, SMOX, CAPN11, DSCAM, SIDT2, SPATA33, EXD3, ATN1, KMO, MKNK2, ALDH5A1, SLC4A10, TSGA13, AQP8, MYB, VPS41, METRNL, TCP11X2, SACK1A, DLG2, SPOCD1, HPN, POGZ, SNRPE, AFF2, EPHA3, ADGRB1, MYO7A, DERA, AFMID, H4C8, MEI1, COL6A5, ANO7, GRAMD1A, NAT2, FCER2, EHMT2, BRINP3, INF2, ERCC6, GLG1, KCNH2, GFRA4, KDM1B, IFNB1, ATP8A2, ZNF548, LRP2, ZNF615, TPST2, PKHD1, NSUN4, HIVEP3, TENM4, CPLX3, MBLAC1, FLNC, TLN1, KCNK13, SS18L1, NFATC4, TASP1, PLD3, ABCA3, CAPN2, ZNF398, FCRL5, RPL7L1, SLC22A31, NPB, TEX44, VWA5B2, SHROOM2, FBXL7, OCRL, SF3B2, XDH, PABPC4, CAMK2B, HTRA3, EXOC3L1, ST8SIA3, TATDN1, PRRX2, GPR119, C16orf78, PSORS1C1, ADAMTS8, NXT1, FBXO47, UPK1A, PDE11A, SCN3A, TMEM25, MRGPRF, COL14A1, LETM1, VARS2, CCPG1, CXorf38, IGSF22, OR2C1, ATXN3, COBL, EPB41L2, ZNF543, ACACA, EXOC5, TPH2, GRIA3, RUNX1, APOL1, PRR32, PTRHD1, AIF1, RANBP1, TMEM130, PANX2, ADAM19, RHPN1, SLAMF9, POU2F1, TRRAP, ZMYM4, ALDH1A3, CCIN, TAS1R2, ZNF583, DUOX1, SMARCAD1, GRK5, PFDN6, ATAD3B, ZP4, CACNA1G, GABRR2, TMEM38A, CDHR2, GUCY1A2, ESRRB, CTC1, UNC13A, NPIPB15, FNDC8, PTH2R, STAB1, ZNF648, FAM217B, DOT1L, SUN1, ANO2, NSD2, PPME1, NLRP10, CRLF2, SGK2, APBB2, LCN2, SCARF2, ZSCAN18, GML, OR12D3, C1QB, PRR23C, LIN7A, CEP170B, C12orf42, WDR13, TBC1D21, ACO1, MYO15A, AGTR1, ERBB3, RBP2, BCO1, BPIFA1, FHOD3, SMPD3, SLC6A5, TACR3, MAPK11, CARMIL3, SATB1, FOXF1, MRI1, MYO10, ZBED4, VCAN, PIK3CG, EXOC7, ZC3H14, COL7A1, CDKL1, IFRD2, TRIOBP, ASZ1, NAGPA, OR1J2, RNF182, BTK, JRK, PPIL1, TMEM123, ACCSL, ZNFX1, NBEAL1, IL1R2, FAM47A, GPR174, CCDC102A, PSMB11, SELP, SELENOS, BMP5, FLG2, CELA2B, ARMC12, UQCC1, ARMC9, OR2J1, NXPE1, MPEG1, TTLL11, FCGBP, STX5, PLIN1, NLRP5, NPY1R, PDGFRB, ZNF516, ARHGAP32, MYT1, PCNX4, FRAS1, GABRP, SLC26A5, AHRR, CPA3, EXD2, KIF13A, RPS18, ZNF559, NPIPB5, TRABD, DMRTB1, ITGB8, TMEM270, PPT2, OR5J2, EMC9, ARHGEF7, C11orf21, H2AC1, ATG16L2, MMP28, KHDC1, NHERF4, TTBK1, B4GALT2, KCNC2, MPPED2, SRCAP, CFAP74, LIG3, C14orf93, SEC14L6, DDAH2, DCAF8, NTM, PRDM15, MAP4K1, SPTBN2, GRIK4, EPS8, CLCA2, CEACAM21, GALNT2, VCX, OOEP, PIK3C2B, TMPRSS4, OR7C2, STX6, HEPACAM, LAMA2, CCER2, GARIN5A, C3, CELSR1, SMG5, CAMKK1, MID1, RPS6KA2, ST14, SERPINA9, FASTKD4, KIFC3, TREH, SPIRE2, SLIT3, OR10H3, RABL6, EXOC2, THBD, SNTG1, FERMT1, TENT4A, CD83, COL6A3, PGAP6, TEKT4, PDE2A, NEDD9, MUC5AC, SEC14L3, ABT1, DCHS2, MYH14, LONRF3, ABL2, SUMF1, SRRM1, NQO2, LDHB, NLRC5, NCAPD3, CDKN2A, OAF, C16orf46, SLC25A39, SRPRA, SRARP, MKI67, CD99, TTLL6, SIX4, ENTPD8, KLK14, LSM11, MYOG, NDRG4, STX4, CDYL2, SIDT1, SLC12A5, NEK9, CRHR1, IGSF3, CFHR4, SLC14A2, SMIM35, PROS1, JHY, ZNF717, RANBP3, NRXN1, UGT3A2, SAMD7, ITGA10, TPM1, OR1Q1, RYR1, CARD19, USP49, PCNX1, PCDHB15, FMN2, DNPH1, AJM1, DRC12, ZNF713, SPATA21, POP1, USP17L7, NLE1, KIF3B, DCAF11, DNAH10, RAPGEF3, ADNP2, OTOA, CHD4, NLRP14, SYT11, KPRP, JUP, ZFHX3, AQP5, VARS1, OR8D4, HIF3A, NALF1, LIMD1, FOXF2, KIF1A, KCNK6, NOP9, TTN, PTPRC, RELN, RNF187, DHX16, OGN, AK8, TLR9, PDCD11, GNB4, MICAL2, INTS3, G6PC2, OR6M1, CLHC1, PEAK3, PIN4, SPATA31D1, RFX2, CSF1R, COL28A1, MYT1L, CEP295, SERPINE2, MYH8, RAB41, ISLR, RRP8, KCNA6, HAUS7, A2ML1, FOXP1, PRDM11, RADX, FBXO39, WNT11, TAP1, KRT79, R3HCC1, STON2, ABL1, KCP, GNB5, MYRIP, SIK3, ANAPC11, ZNF519, GFI1B, KIF1C, IL17F, CSPP1, ZNF831, FOXP4, GLDN, FGD2, C10orf120, MKLN1, EML2, AMZ1, TIMM17B, SPATA31D3, APP, LAMA4, TMC1, TBC1D25, ZNF20, MAP10, PSORS1C2, GSTA1, LHX2, GNG5, HDAC9, OR1F1, CRP, ADGRE1, ENDOV, CYCS, MYH4, HDC, ZNF749, CLEC18A, MALRD1, BOLL, PDCD1, HEPH, POTEM, PLCG2, OR10G6, FOXP2, RPL3L, WWC1, MUC19, ATP6V0B, HMCN2, VWA3A, PLXND1, LINS1, ANKK1, HDDC3, OR5AN1, PKLR, SH2D6, OR4A47, NARF, NECTIN4, ACHE, OR51B4, ESYT2, TAF7L, RNASE6, FA2H, TMEM208, NRF1, BCR, GPSM3, AADACL2, PCDHGC4, STK31, HOOK3, ZNF614, GON4L, TARS3, RFX6, PCDHA11, GPR161, AMFR, CYP2D6, ZRANB1, SLC25A37, ACSBG2, DOK4, KRT4, OR8D1, ARHGAP44, GRIPAP1, TECPR2, MFN2, MPPED1, STKLD1, CCNT1, SLC38A12, DGKA, KIF20A, NLRP1, GIMAP5, KLK10, CRACDL, PSMB9, TTPAL, NUDT14, CETP, C6orf15, NLRP13, PTK7, SPANXN2, TMPRSS2, KPNA1, UNC13C, KREMEN1, TPM2, MAGEA12, OR8G5, PRKRA, NEK10, SCN10A, NPEPL1, MYLK2, RNF123, TUBGCP6, SLC25A21, ATXN1, ARHGEF11, BAIAP2L2, TNFAIP1, ZHX3, ME2, ANO1, DCLK1, TBC1D30, PLXNA4, NME4, KATNAL2, SLCO1B1, ARFGEF2, MAGEB6, SYT2, TSHZ3, ARGFX, ESS2, CALN1, OR5M1, RELB, DNAH11, TNNT3, MAEL, DRP2, ZNF544, TRAPPC2, TENT5D, HERC2, NRCAM, STIP1, C1RL, EDEM1, PC, NFASC, CEACAM18, DHX57, SYTL2, KMT2B, OLIG2, MS4A10, ERVFRD-1, PAPPA, RIMKLB, RPL18A, SLC7A5, CDH11, PSG1, MYH6, MMP26, PI4K2B, NTRK3, VAC14, MLN, PBX2, OTOF, CNTN6, CXorf66, LPCAT2, ENPP4, SESN2, SHANK2, MYO15B, F13A1, CHFR, ACTL6A, VCX3A, SLC25A10, CACNA2D1, OR2A5, SORCS3, CLVS1, GRM4, CPNE4, OLFM2, PCSK5, TPI1, TAB1, ATP12A, DUSP23, USP35, AIFM1, CYP3A43, MAB21L3, B3GAT1, LEMD2, TSPAN4, USP28, CLEC19A, TMEM63B, HSPA8, VPS4A, EGFR, PAPPA2, DHCR7, BSN, TAF1, SUSD3, SLC1A3, CT45A1, TMEM269, GLIPR2, RESF1, CLEC18B, PSEN2, FAM234B, MCF2L2, FLG, DPP9, RIPOR2, CASP10, OR8I2, CNGB1, SPATA13, AXL, TMEM266, THOC2, SPAST, CTU2, SDR42E1, ARMCX3, ALS2, DUSP28, TMEM212, NRG1, GLB1L3, ELFN1, CACNA1C, SS18, EBLN1, ASCC2, CDK10, AGRN, GOLGA5, NOMO2, SRPX, INVS, SMG8, CACNB4, PLP2, SOX15, PNMA6E, NLRP12, MGAM2, NXPE4, LHX3, KIF26A, MDGA1, SLC35E3, EPPK1, OSR2, EIF5, NOX5, RASGRP2, TOPAZ1, MS4A6E, PPP6R1, ARHGAP6, PZP, ADGRG1, CLDN12, KDELR2, ZNF541, ANGEL2, DSG3, BUD23, RAB4B, TNRC18, MAGIX, SACK1C, CCHCR1, SI, MAGEB16, PLA2G1B, PUS7, OPCML, ELOVL2, PTH1R, CPNE5, CDKN1A, ZNF560, PALB2, PIBF1, C1QTNF6, PSMD3, ADGRE5, ARHGAP33, ABCC8, OPHN1, NLRP7, USP34, PIGN, BCORL1, GRIP2, SF3B1, TTC28, ANKRD13B, XIRP1, BUD13, SV2C, ZNF28, COL3A1, GCNT4, KCNN3, ZNF283, NCR1, MMP1, TAF8, CATSPERG, OR5H6, DNAI1, PEX6, CAP1, STYXL2, STARD8, GGT1, ADAT1, SAV1, PTPRF, EDRF1, DLX6, HYLS1, CAMSAP1, GRAMD1B, P4HTM, TES, SLC66A1, MCU, ABCA13, SEMA5B, MYO5B, LTA, PDE1A, KHK, NOSIP, LPCAT1, FKBP6, RPIA, SLC4A1, DNAH17, OR10W1, ATG9A, MAOA, LST1, C16orf95, KRT33A, TIRAP, OGFOD1, TRUB2, BRME1, PGAP1, DNASE1L1, SIPA1L2, WDR26, SYN3, DISP3, FOXRED1, RPS27, SLC2A6, GEMIN5, ARL15, OR5H1, PRRT1, TREML4, PSMC3, ERICH3, USP6, CACNA1E, MEP1A, HMOX2, GPR101, LRRC7, CABIN1, FUNDC1, UBQLNL, RGS1, PRUNE2, PDSS1, COL4A5, NTRK2, RIC1, XIAP, NAMPT, PRICKLE4, CBLN1, NOTCH2, MRGPRG, MYO9A, SHCBP1, PPFIA4, BMP6, ZBTB41, ATP10A, CCDC91, TRAF7, EPHA4, LRRC4C, OR5M3, HES1, GAD1, NPSR1, GLI3, IST1, ARMC5, DNAJA3, CALCB, GRID2IP, SLC22A15, MUC2, JAM3, CACNG7, MANEAL, PRKCSH, TTC3, CUL7, TNFRSF4, ALDH1A1, ADAMTSL3, SERPINB10, MRTFA, TSPAN32, PDHA2, ERCC3, MIDEAS, FZD7, FSIP2, ATP7A, ELP1, SCUBE1, LRRC55, CFAP221, VSIR, TANGO6, ZMYM6, TPM4, NUTM2G, PHTF1, TP53AIP1, GPLD1, PARVB, ARAP3, AHNAK2, ATG2A, SPIN4, ANKRD11, AVEN, DCPS, KHDRBS1, ATP6V0A4, ADRA1A, ACO2, MGAT5B, GIGYF1, OSTC, PPP1R3G, DMD, DRC1, IRF8, LAMB4, OR6F1, ADAMTS13, WDFY4, SPATA19, CDK8, SLC5A6, FAM227B, SETD1A, GALNT18, MAGED2, TRIM46, UTS2, PITPNM1, C8orf76, ADAM11, TUBB2A, PTPRS, SYMPK, ATP13A2, MAGEC1, EPS8L3, TNS3, SLC22A1, ZNF180, CASQ1, PLEK, ZC3H18, RTL5, CD163L1, CA14, DOCK7, LRRC14B, CCDC18, HNRNPAB, MAPKBP1, ESR1, KRT76, SLC25A30, SPATS1, CNOT1, MASP1, SAMD9, OR10D3, DLEC1, SLC37A1, CA11, NFIC, PRDM10, NLRP8, TRIM26, ATP6V1D, OCSTAMP, NFIX, C2orf80, AP1M1, ARHGAP29, LIPG, ASIC3, LRRC4, IL27RA, FRMPD4, PNLIP, NOSTRIN, VLDLR, CSF3R, CYP2A13, SMR3B, ARHGAP4, PTPRT, H3C1, MYO1F, PADI6, MTMR4, SCN5A, CPA5, OR4K13, ANK3, SMARCC2, TBL1X, BCAR3, PLCB1, MAGEB6B, ARHGEF12, KLHL31, RXRG, XPO5, GRIA4, TGFBR2, OR2M4, PEAK1, GPC6, MSI1, ZNF780B, BRD2, TAF1A, TENM1, RPRD1A, RAP1GAP, KCNA4, FLT3LG, CD22, SLC29A4, RSPH3, CCDC185, SECISBP2L, GFRAL, SYT14, TMPRSS5, FCGR2C, SOX13, PXT1, GRIA1, ST3GAL5, ANXA3, NOL4, PCBP3, ZAP70, RNF130, HELQ, ABCA7, LAMP5, SYT5, PDXDC1, TCF19, PYROXD2, DOCK6, OPLAH, AGER, NR0B1, TSNAX, OR5D18, PSG3, CCDC17, SLC9A8, SLC22A11, NUP93, HCN3, FBN1, CREB3L3, MATR3, DDR1, TMEM62, CFAP65, TM6SF1, ARID1B, PLEKHB2, PAG1, KCNK10, OR2L13, SUSD4, GYG2, IL21R, VSIG10L2, MAGEA8, SCAPER, ARID4B, SLC27A3, SIRT5, ZBTB3, BGN, ZSCAN5B, IPO7, FCN1, PCDHGA1, UQCR11, HPRT1, URB1, TSN, IPO13, COPB2, ADAMTSL1, ZNF264, SSH2, EPS15, MKRN3, WWP2, TBC1D22B, ABCC11, ACTN2, TENM2, MOSPD3, RLF, STK38, MET, RIPPLY3, MCF2, CPNE7, RPA4, CD3D, SOX6, MAGEB18, PPA1, NCR3LG1, SBK3, LRRC74A, SPO11, OR13H1, EXPH5, DHRS9, DNASE1L3, EIF3G, LTBP2, RGS3, TMEM50B, STT3A, GLYATL1B, TMEM154, TCP10L, WRNIP1, BPI, EML3, DBNL, NFATC3, CNGA2, NOS1AP, TP53, CDCA3, AGFG1, TLL1, SLITRK2, OR4C5, MNT, FLOT1, NCKAP1L, HADHB, PLD4, ZSWIM8, SLC45A4, CC2D1A, NLRC3, PSG4, GLI1, FRG2C, DCAF1, POLH, CHST6, ADARB2, SLC2A3, TFEB, ITGB6, SIGLEC12, SCN11A, PDPN, ARSH, TRAPPC10, SYBU, UBN1, SCNN1G, ENPEP, USP10, INTS6L, FAM89B, ADGRG5, SVEP1, ARHGEF10, RCC1L, RASSF5, FASN, POM121, DCC, USH1C, ABCB5, NAT9, SRCIN1, ADAR, KLHL28, TAPBP, LANCL3, DPEP2, PTPMT1, RWDD4, NRROS, HAS3, SIAE, CYTH3, GMPR, MROH2A, ATF6B, GRHL2, SLC2A11, ADAM12, ZNF18, CUL1, CRHR2, SCN7A, IGSF1, ARRDC5, ZFP14, SPEG, KCNJ15, SLC26A11, OR51M1, PPP1R3A, OBSCN, OR11H12, TLE6, ZNF534, ST6GALNAC6, MAP7D1, KASH5, PARP11, COL6A1, BAG6, TNXB, STARD9, ALDH3B2, PCSK7, NLRX1, PXN, WFDC1, VEGFC, DCST1, HECW1, LTB4R2, PTCHD4, CFAP410, APOBEC2, VPS11, ATP13A5, ZNF629, PDZD7, L3MBTL3, SRMS, MEGF8, TP53BP2, DOCK3, SHANK3, MYL12A, OR1J1, LOXL2, ARHGAP27, OR6T1, TMEM214, ABCA9, PRKAA1, NRN1, CAMK2A, GPANK1, SURF1, CARD9, ESAM, HHIPL2, SMIM13, ITLN1, DKK2, RGSL1, PEF1, CYP4F22, SUCO, SFTA2, FAT2, IGSF9B, GNGT1, OR8H3, ITPRID1, DBH, IFT38, MGAM, TRABD2A, AMER2, APOB, SLC7A6OS, RBMXL3, GPR83, DPP6, ZNF208, MUTYH, ZC3H4, HCFC1, SMPX, UROC1, MUC4
